Paper: PMC12521401 (part 3 of 4)
Gene lists read by software from the paper's tables and supplementary files (Rummagene). Names were converted to human gene symbols, whatever the organism studied; row order is not kept.

Column: 41598_2025_19697_MOESM3_ESM.xlsx-Supplementary_Table_S16-Unnamed_9
Genes (1305): A1BG, AAGAB, AAK1, AARS1, ABHD12, ABHD15, ABHD17A, ABHD17C, ABT1, ABTB3, ACMSD, ACO2, ACOXL, ACP2, ACP4, ADAM10, ADAMTS14, ADAMTS2, ADAMTS4, ADAMTSL3, ADAMTSL4, ADARB1, ADCY3, ADCY5, ADCY9, ADGRA1, ADGRB2, ADGRB3, ADK, ADPGK, AGAP1, AGBL2, AGBL4, AGER, AGPAT1, AHRR, AIF1, AK5, AKT3, ALDOA, ALKAL2, ALKBH3, AMBRA1, AMDHD2, AMIGO3, AMPD3, AMT, ANAPC10, ANGPTL2, ANK3, ANKDD1B, ANKK1, ANKRD13B, ANKRD28, ANKRD29, ANKRD31, ANKRD44, ANKRD49, ANKS1A, ANKS1B, ANKZF1, ANTXR1, ANTXR2, AP2A2, AP3B1, AP3M1, APEH, API5, APOBR, APOC1, APOE, AREL1, ARFGEF2, ARHGAP1, ARHGAP15, ARHGEF2, ARHGEF26, ARHGEF7, ARIH2, ARL13B, ARL15, ARL17A, ARL8A, ARNT, ARNT2, ARPC1A, ARPC1B, ARPP21, ARSB, ASB16, ASB4, ASCL4, ASIC2, ASPHD1, ATF6B, ATG13, ATG9A, ATP2A1, ATP5MC1, ATP5MF, ATP5MF-PTCD1, ATP6V1E2, ATXN2L, ATXN7L3, AUTS2, AXIN1, B3GNT4, B4GALT5, BAD, BAG5, BAG6, BAIAP2, BAK1, BANK1, BARHL2, BBS4, BBX, BCDIN3D, BCKDK, BCL11B, BCL2L13, BCL2L2-PABPN1, BCL7A, BCL7C, BDNF, BLK, BLTP3A, BMAL1, BMP8A, BMPR1B, BNC2, BNIPL, BORCS7, BPTF, BRD3, BRINP2, BRINP3, BSN, BTBD7, BTD, BTN2A1, BTN2A2, BTRC, BUD31, C12orf42, C15orf40, C15orf61, C17orf58, C1QTNF4, C1orf146, C2, C3orf38, C3orf62, C4B, C6orf47, CACNA1C, CACNA1D, CACNB2, CACNG2, CACYBP, CADM1, CADM2, CADPS, CADPS2, CALB2, CALCB, CALN1, CAMKK2, CAMKMT, CAMKV, CAMTA1, CAMTA2, CARF, CASTOR2, CATSPERZ, CCDC134, CCDC171, CCDC34, CCDC39, CCDC47, CCDC71, CCDC87, CCDC92, CCNE1, CCNH, CCNT2, CCS, CD19, CD79B, CDC14B, CDC26, CDC27, CDC42SE1, CDCP1, CDH13, CDH15, CDH22, CDH7, CDHR4, CDK11B, CDKAL1, CEBPG, CELF1, CELSR3, CENPA, CENPM, CENPO, CENPW, CEP112, CEP192, CERS2, CERT1, CFAP119, CFAP251, CFB, CFL1, CGGBP1, CHADL, CHD6, CHMP3, CHP1, CHRM4, CHRNB1, CHRNE, CHST10, CHST11, CIMIP7, CIP2A, CKAP5, CKB, CLDN11, CLEC18A, CLIC1, CLIP1, CLN3, CLOCK, CLVS1, CMIP, CNIH2, CNOT12, CNOT6L, COA8, COASY, COBLL1, COL1A2, COMP, COPZ2, CORO1A, CORO6, COX8C, CPD, CPEB3, CPNE3, CPNE4, CPNE7, CPSF4, CPSF6, CPSF7, CREB3, CREB3L1, CRIM1, CRIPT, CRTAC1, CRTC1, CSDC2, CSE1L, CSKMT, CSMD1, CSMD2, CSNK1G2, CSPG5, CSRNP3, CTBP2, CTDSP1, CTF1, CTNNA2, CTNNB1, CTNND1, CTSK, CTSS, CTSW, CUTA, CWC27, CWH43, CXXC5, CYP20A1, CYP21A2, CYP27A1, DAB2IP, DAG1, DAXX, DCAF16, DCAF7, DCAKD, DCC, DCLK1, DCTPP1, DCUN1D4, DDB2, DDX19A, DDX19B, DDX27, DDX42, DEFB112, DEFB134, DENND2B, DESI1, DGKG, DGKI, DGKQ, DGKZ, DHFR2, DHODH, DHRS11, DHX30, DHX35, DHX36, DIABLO, DIS3L, DLG1, DLG2, DLG4, DLST, DMXL2, DNAH10, DNAI1, DNAJB2, DNAJC1, DNAJC11, DNAJC27, DNAJC4, DNER, DNM1, DNM2, DNMT3A, DOC2A, DOCK1, DPH1, DPYD, DPYSL4, DPYSL5, DRD2, DUSP6, DVL2, DXO, DYNC1I2, DZIP3, EDEM3, EEF1AKMT2, EEF1G, EFCAB5, EFEMP2, EFNA1, EFNA3, EFNA4, EFNA5, EFR3B, EHMT1, EHMT2, EIF3C, EIF5A2, ELAVL4, ELP5, EML3, ENO4, ENSA, ENTPD6, EP300, EPB41, EPHA3, ERBB4, ERI1, ESRRA, ETV5, EVI5, EVX1, EXD3, EXT1, F2, FAIM2, FAM114A2, FAM13A, FAM167A, FAM180B, FAM53B, FARS2, FAT3, FBF1, FBLN7, FBN2, FBRS, FBXL17, FBXL19, FBXO36, FBXW4, FCSK, FERMT3, FEZ2, FGF11, FHIP2B, FHIT, FIBCD1, FIBP, FIMP1, FKBP2, FKBP5, FKBPL, FLT3, FNBP4, FOSL1, FOXJ3, FOXN3, FOXO3, FOXP1, FPGT-TNNI3K, FREM1, FTO, FUS, FXR2, FZR1, GABPB2, GALC, GALK1, GALNT10, GALNT13, GALNT16, GALNT2, GALNT4, GALNTL6, GATA4, GBA2, GBE1, GCNT4, GDPD3, GFI1, GFPT1, GGNBP2, GH2, GINS1, GIP, GIPC2, GIPR, GIT1, GJC1, GLIS3, GMDS, GMPPB, GNAI3, GNAT1, GNAT2, GOLGA3, GOLPH3L, GOSR1, GP1BA, GPBP1L1, GPR137, GPR61, GPR65, GPR75-ASB3, GPRC5B, GPX1, GRAMD2A, GRB14, GRIA1, GRID1, GRID2IP, GRIN3A, GRK4, GSTM2, GTF2I, GTF3A, GYG1, H1-2, H2AC12, H2AC6, H2BC11, H2BC12, H2BC5, H3-3B, H4C1, H4C8, HAAO, HABP4, HACD2, HARBI1, HBEGF, HCAR1, HCAR2, HCN4, HCRTR2, HDAC5, HELZ2, HFE, HIC1, HIGD2B, HIP1, HIVEP1, HIVEP2, HIVEP3, HLA-A, HLA-B, HLA-F, HLTF, HMBS, HMGA1, HMGB4, HMGCR, HNF4G, HOMER2, HORMAD1, HOXA10, HOXA13, HOXA2, HOXA3, HOXA5, HOXA6, HOXA9, HOXC4, HOXC5, HOXC6, HP, HPR, HR, HRH1, HROB, HS6ST3, HSD17B1, HSD17B12, HSD3B7, HSPA1L, HSPD1, HSPE1-MOB4, HYDIN, ICA1L, IFI30, IGF1R, IGF2BP1, IHO1, IL12RB1, IL27, ILRUN, IMPDH2, INCA1, INO80E, INPP4B, IP6K1, IP6K2, IPO9, IQCH, IQSEC1, ISL1, ITGAL, ITGAX, ITGB6, ITPR3, JADE2, JAKMIP3, JARID2, JUND, KAT8, KBTBD4, KCNB2, KCNIP4, KCNJ12, KCNK2, KCNK3, KCNMA1, KCTD13, KCTD7, KDM1A, KDM2B, KDM4B, KIF16B, KIF18B, KIT, KLC1, KLF13, KLF16, KLF3, KLHDC8B, KLHL21, KLHL24, KLHL26, KLHL27, KLHL29, KLHL32, KNTC1, KPNA2, KRTCAP2, L1TD1, L3MBTL2, LACTBL1, LAMA2, LAMB2, LAT, LCORL, LCT, LDB1, LDB2, LEMD2, LEO1, LGR4, LIMD2, LIME1, LIN7C, LINGO2, LMO7, LMOD1, LMX1B, LONRF2, LRFN2, LRMDA, LRP1B, LRP4, LRRC27, LRRC37A2, LRRC43, LRRC55, LRRTM4, LSAMP, LSM2, LST1, LUZP1, LY6G5B, LY6K, LYSMD2, LYZL4, MACF1, MACROD1, MAD1L1, MADD, MAFF, MAGI2, MAML3, MAP2K1, MAP2K2, MAP2K3, MAP2K5, MAP3K3, MAP4, MAP6D1, MAPK3, MARK3, MAST2, MAST3, MAST4, MAZ, MBNL2, MC4R, MCC, MCL1, MCM6, MDFIC, MDGA2, MECR, MEF2C, MEGF11, MEI1, METAP1D, MEX3A, MFAP3, MFHAS1, MFSD2B, MIB2, MINDY2, MINK1, MIS12, MLIP, MLLT10, MLLT11, MLN, MLX, MLXIP, MON1A, MORN3, MPPED2, MPV17L2, MRE11, MRM1, MRPL1, MRPL11, MRPL28, MRPL38, MRPS14, MSI2, MSL2, MSRA, MST1, MST1R, MTA2, MTA3, MTCH2, MTMR9, MTSS2, MTX1, MUC1, MVP, MYBPC3, MYH15, MYL4, MYO16, MYO18A, MYO19, MYO1E, MYO9A, MYPN, N4BP2L2, NALF1, NASP, NATD1, NBEAL1, NCAM1, NCAPG, NCF2, NCKAP5L, NCKIPSD, NCOA1, NCOR1, NDUFAF1, NDUFS3, NDUFS4, NECTIN2, NEGR1, NELFE, NEO1, NFAT5, NFATC2IP, NFE2L1, NFU1, NHSL3, NICN1, NINL, NKAIN3, NLGN1, NLGN2, NMT1, NMU, NOB1, NOL12, NOP14, NOP58, NOTCH4, NOX4, NPAS1, NPAS3, NPC1, NPIPB8, NPPC, NPY, NQO1, NR1H3, NRG1, NRXN1, NRXN2, NRXN3, NSMCE2, NSRP1, NSUN3, NTHL1, NTM, NTNG1, NTRK2, NUCLEOLIN, NUDCD3, NUDT18, NUP160, NUP88, NUPR1, NUSAP1, OIP5, OLA1, ONECUT1, OPCML, OR4B1, OR4C13, OR5D18, ORAI1, P2RX4, P2RX7, P4HTM, PABPC4, PACS1, PACSIN1, PAFAH1B2, PAGR1, PAPPA, PARD3, PARD3B, PARL, PARP6, PATJ, PAX5, PCCB, PCDH15, PCDH17, PCDH7, PCDH9, PCSK1, PDAP1, PDCL2, PDE10A, PDE1C, PDE3A, PDE3B, PDE4B, PDE4C, PDE4D, PDE8B, PDIA2, PDILT, PDPR, PDS5B, PDZK1IP1, PDZRN4, PELI3, PEPD, PGPEP1, PHACTR1, PHF1, PHF13, PHF23, PHF5A, PIAS4, PID1, PIGF, PIGW, PIK3C3, PIK3R2, PIK3R3, PINX1, PITPNC1, PKHD1, PKM, PKP4, PLA2G1B, PLA2G6, PLCB3, PLCL1, PLD2, PLEKHB2, PLEKHH3, PLXNA4, PMFBP1, PMM1, PNPO, POC1B, POC1B-GALNT4, POC5, POLK, POLR2A, POLR3H, POM121C, POMC, POU2F3, POU6F2, PPARD, PPARG, PPL, PPM1K, PPP1CB, PPP1R13B, PPP1R14B, PPP1R36, PPP1R3A, PPP1R3B, PPP2R2C, PPP2R5C, PPP3CA, PPP4C, PPT2, PRDM4, PRDX5, PREX1, PRKAR2A, PRKD1, PRKG1, PRKN, PROS1, PROX2, PRPF3, PRR13, PRR14, PRRC2A, PRRT1, PRRT2, PRSS36, PRSS53, PRSS8, PRUNE1, PSCA, PSD4, PSIP1, PSMC3, PSMD9, PTBP2, PTCD1, PTGFR, PTK2B, PTPMT1, PTPN7, PTPRCAP, PTPRD, PTPRJ, PTPRN2, PTPRU, PTRHD1, PUM1, PURG, PWP1, PYDC1, PYGB, QPCTL, QRICH1, R3HDM1, RAB1B, RAB25, RAB27B, RABEP1, RABEP2, RABGAP1L, RABGEF1, RAD52, RAD54L2, RALGPS1, RALYL, RAMAC, RANBP17, RANGAP1, RAPH1, RAPSN, RARB, RASA1, RASA2, RBFOX1, RBM14, RBM14-RBM4, RBM19, RBM4, RBM4B, RBM5, RBM6, RBMS1, RC3H1, RCAN2, RCC1L, RELN, RERE, RETREG3, REV3L, REXO1, RFLNA, RFTN2, RGPD8, RGS17, RGS7BP, RHOA, RHOQ, RILPL1, RILPL2, RIT1, RIT2, RMC1, RNF103-CHMP3, RNF123, RNF216, RNF5, ROBO2, ROCK2, ROM1, RORA, RP1L1, RPAIN, RPH3A, RPL4, RPRD2, RPS6KB2, RPS6KL1, RPTOR, RRAS2, RSBN1L, RSPH6A, RSRC1, RSRC2, RTEL1, RTF1, RTN1, RTN4, RTN4RL1, S100PBP, SAMD8, SBDS, SBF2, SBK1, SCG3, SCN2A, SCYL1, SDCCAG8, SDHAF2, SEC16B, SEH1L, SELENOH, SEMA3F, SEMA4A, SEMA4D, SEMA6D, SENP2, SENP8, SERPING1, SETBP1, SETD1A, SETD1B, SETDB1, SEZ6L2, SF3B1, SGCB, SGCZ, SGF29, SH2B1, SH3GL3, SH3RF3, SHBG, SHISA4, SHTN1, SIDT2, SIRT4, SKAP1, SKAP2, SKIC2, SKIDA1, SKOR1, SLC10A7, SLC11A1, SLC14A2, SLC17A2, SLC22A12, SLC25A12, SLC25A20, SLC25A26, SLC25A37, SLC26A1, SLC26A6, SLC2A2, SLC2A4, SLC2A4RG, SLC31A1, SLC35E2B, SLC35F6, SLC35G2, SLC35G6, SLC37A1, SLC39A13, SLC39A8, SLC4A1, SLC60A2, SLC66A3, SLC6A4, SLCO3A1, SLIT2, SMAD3, SMARCC1, SMG6, SMIM22, SNAPC3, SNAPC5, SNF8, SNRNP35, SNRPC, SNU13, SNX19, SNX32, SOCS5, SOX5, SOX7, SPAG7, SPDEF, SPHKAP, SPI1, SPNS1, SPOCK1, SPTBN2, SRCAP, SRD5A3, SREBF2, SRGAP3, SRR, SSBP2, SSBP3, SSH2, SSR2, ST3GAL2, STAG1, STAT6, STAU1, STIP1, STK24, STK32C, STK33, STOML1, STPG4, STRADA, STX19, STX1B, STX4, SUGCT, SULF2, SULT1A1, SULT1A2, SYNGAP1, SYT14, TACO1, TAFA2, TAFA5, TAL1, TAOK2, TARS2, TBC1D10B, TBC1D24, TBC1D4, TBX6, TCAIM, TCERG1L, TCF7L2, TCTA, TEAD3, TEF, TEKTIP1, TENM2, TERF2, TEX10, TEX29, TEX46, TFAP2B, TGFBRAP1, THAP3, THBS3, THSD7B, TIMM17A, TIMP4, TIPARP, TIPIN, TLCD3B, TLX3, TMEM101, TMEM151A, TMEM161B, TMEM163, TMEM165, TMEM18, TMEM184B, TMEM200B, TMEM216, TMEM219, TMEM59L, TMEM60, TMEM69, TMEM8B, TMOD2, TMOD3, TMT1B, TMUB2, TMX2, TNC, TNFAIP8, TNFRSF14, TNFSF12, TNFSF12-TNFSF13, TNIK, TNKS, TNNI3K, TNRC6A, TNRC6B, TNXB, TOB2, TOMM40, TOP2B, TOPAZ1, TOX3, TRAF3, TRAF3IP2, TRAIP, TRIM31, TRIM38, TRIM47, TRIM49D1, TRIM65, TRIM66, TRIM72, TRIM73, TRIOBP, TRIP12, TRMT61A, TRPS1, TRPT1, TSBP1, TSC2, TSHZ2, TSKU, TSLIG2, TSNARE1, TSR1, TTC12, TTC17, TTC19, TTC7A, TTLL6, TUBG1, TUBG2, TUFM, TULP1, TXNL4B, UBA7, UBAP2, UBE2R2, UBE2W, UBN1, UBQLN4, UBR2, UBTF, UBXN4, UBXN7, ULK3, UNC13D, UNC5C, UNC79, UNK, UQCC3, USP19, USP4, VAC14, VAX1, VIL1, VKORC1, VPS11, VPS33A, WBP2, WDR12, WDR46, WDR6, WHR1, WNK1, WWP1, WWP2, XKR6, XRCC3, XRCC6, XXYLT1, YARS1, YBX2, YLPM1, YPEL3, YWHAB, ZBED8L, ZBTB20, ZBTB22, ZBTB34, ZBTB37, ZBTB4, ZBTB46, ZBTB48, ZBTB7A, ZC3H4, ZC3H7B, ZC3H8, ZCCHC14, ZCCHC7, ZCCHC8, ZDHHC5, ZFHX3, ZFPM2, ZFYVE21, ZGPAT, ZKSCAN4, ZKSCAN5, ZMIZ1, ZMIZ2, ZNF101, ZNF280D, ZNF322, ZNF35, ZNF354C, ZNF408, ZNF521, ZNF536, ZNF580, ZNF646, ZNF654, ZNF655, ZNF664, ZNF668, ZNF689, ZNF747, ZNF76, ZNF768, ZNF771, ZNF784, ZNF785, ZNF789, ZNF853, ZNF865, ZNFX1, ZNHIT3, ZSCAN22, ZSCAN31, ZSWIM7, ZWILCH

Column: 41598_2025_19697_MOESM3_ESM.xlsx-Supplementary_Table_S17-Supplementary_Table_S17_Perform_multi-marker_analysis_on_the_AFPR_genome_using_MAGMA
Genes (1270): A1BG, AAGAB, AAK1, AARS1, ABCD2, ABCE1, ABHD12, ABHD15, ABHD17C, ABT1, ABTB3, ACMSD, ACO2, ACOXL, ACP2, ADAM10, ADAMTS14, ADAMTS2, ADAMTS4, ADAMTSL3, ADAMTSL4, ADARB1, ADCY3, ADCY5, ADCY9, ADGRA1, ADGRB2, ADGRB3, ADK, ADPGK, AGAP1, AGBL2, AGBL4, AGER, AGPAT1, AHRR, AIF1, AK5, AKT3, ALDOA, ALKBH3, AMBRA1, AMDHD2, AMIGO3, AMPD3, AMT, ANAPC10, ANGPTL2, ANK3, ANKDD1B, ANKK1, ANKRD13B, ANKRD28, ANKRD29, ANKRD31, ANKRD44, ANKRD49, ANKS1A, ANKS1B, ANKZF1, ANTXR1, ANTXR2, AP3B1, APEH, API5, APOBR, APOC1, APOE, AREL1, ARFGEF2, ARFRP1, ARHGAP1, ARHGAP15, ARHGEF2, ARHGEF26, ARIH2, ARL13B, ARL17A, ARL8A, ARNT, ARNT2, ARPC1A, ARPC1B, ARPP21, ARSB, ASB16, ASIC2, ASPHD1, ATF6B, ATG13, ATP2A1, ATP5MC1, ATP5MF, ATP5MF-PTCD1, ATP6V1E2, ATXN2L, ATXN7L3, AUTS2, AVL9, AXIN1, B3GNT4, BAD, BAG5, BAG6, BAIAP2, BAK1, BANK1, BARHL2, BBS1, BBS4, BBX, BCDIN3D, BCKDK, BCL11B, BCL2L2-PABPN1, BCL7A, BCL7C, BDNF, BLK, BLTP3A, BMAL1, BMP8A, BMPR1B, BNC2, BNIPL, BORCS7, BPTF, BRD3, BRINP2, BRINP3, BSN, BTBD7, BTN2A1, BTN2A2, BUD31, C12orf42, C15orf40, C15orf61, C17orf107, C17orf58, C1QTNF4, C1orf146, C2, C2CD2L, C3orf38, C3orf62, C4B, C6orf47, CA9, CACNA1C, CACNA1D, CACNG2, CACYBP, CADM1, CADM2, CADPS, CADPS2, CALB2, CALCB, CALN1, CAMKK2, CAMKMT, CAMKV, CAMTA1, CAMTA2, CARF, CATSPERZ, CCDC134, CCDC17, CCDC171, CCDC34, CCDC47, CCDC87, CCDC92, CCNE1, CCNH, CCNT2, CCS, CD19, CD79B, CDC14B, CDC26, CDC27, CDC42SE1, CDH13, CDH15, CDH22, CDH7, CDHR4, CDK11B, CDKAL1, CEBPG, CELF1, CELSR3, CENPA, CENPM, CENPO, CENPW, CEP112, CEP192, CERS2, CERT1, CFAP119, CFAP251, CFB, CFL1, CGGBP1, CHADL, CHMP3, CHP1, CHRM4, CHRNB1, CHRNE, CHST10, CHST11, CIP2A, CKAP5, CKB, CLDN11, CLEC18A, CLIC1, CLIP1, CLN3, CLOCK, CLVS1, CMIP, CNIH2, CNOT6L, COA8, COASY, COBLL1, COL1A2, COMP, COPZ2, CORO1A, CORO6, CPD, CPNE3, CPNE4, CPNE7, CPSF4, CPSF7, CREB3, CREB3L1, CREBZF, CRIM1, CRIPT, CRTAC1, CRTC1, CSDC2, CSE1L, CSKMT, CSMD1, CSMD2, CSNK1G2, CSPG5, CTBP2, CTDSP1, CTF1, CTNNA2, CTNNB1, CTNND1, CTSK, CTSS, CTSW, CUTA, CWH43, CXXC5, CYP20A1, CYP21A2, CYP27A1, CYP2R1, DAB2IP, DAG1, DAGLB, DAXX, DCAF1, DCAF16, DCAF7, DCAKD, DCC, DCLK1, DCUN1D4, DDB2, DDX19A, DDX19B, DDX27, DDX42, DENND2B, DESI1, DGKG, DGKI, DGKZ, DHFR2, DHODH, DHX30, DHX35, DHX36, DIABLO, DIS3L, DLG1, DLG2, DLG4, DLST, DMXL2, DNAH10, DNAI1, DNAJB2, DNAJC1, DNAJC11, DNAJC27, DNAJC4, DNER, DNM1, DNM2, DNMT3A, DOC2A, DOCK1, DPH1, DPP3, DPY19L3, DPYD, DPYSL4, DRD2, DUSP13B, DUSP6, DVL2, DXO, DYNC1I2, DZIP3, EDEM3, EEF1AKMT2, EEF1G, EEF2, EFCAB5, EFEMP2, EFNA1, EFNA3, EFNA4-EFNA3, EFNA5, EFR3B, EGFL8, EHMT2, EIF3C, EIF4G1, EIF5A2, ELAVL4, ELP5, EML3, ENO4, ENSA, ENTPD6, EP300, EPB41, EPHA3, EPHA4, ERBB3, ERBB4, ERI1, ERP44, ESRRA, ETV5, EVI5, EVX1, EXD3, EXT1, F2, FAIM2, FAM114A2, FAM131A, FAM13A, FARP1, FBF1, FBLN7, FBN2, FBRS, FBXL17, FBXL19, FBXO36, FBXW4, FCSK, FERMT3, FEZ2, FGF11, FHIP2B, FHIT, FIBCD1, FIBP, FILIP1L, FIMP1, FKBP2, FKBP5, FKBPL, FNBP4, FOSL1, FOXN3, FOXO1, FOXO3, FOXP1, FPGT-TNNI3K, FREM1, FSTL5, FTO, FUS, FXR2, FZR1, GABPB2, GALC, GALK1, GALNT10, GALNT13, GALNT16, GALNT2, GALNT4, GALNTL6, GATA4, GBA2, GBE1, GCNT4, GDPD3, GFI1, GFPT1, GH2, GINS1, GIP, GIPC2, GIPR, GIT1, GLIS3, GMEB2, GMPPB, GNAI3, GNAT1, GNAT2, GOLPH3L, GOSR1, GP1BA, GPBP1L1, GPR137, GPR61, GPR65, GPRC5B, GPX1, GRAMD2A, GRB14, GRIA1, GRID1, GRID2IP, GRIN3A, GRK4, GSTM2, GTF2IRD2, GTF3A, GYG1, H1-2, H2AC6, H2BC11, H2BC12, H2BC4, H2BC5, H3-3B, H4C3, H4C8, HAAO, HABP4, HACD2, HARBI1, HBEGF, HCAR1, HCAR2, HCN4, HCRTR2, HDAC5, HELZ2, HFE, HIC1, HIGD2B, HIP1, HIVEP1, HIVEP2, HIVEP3, HLA-A, HLA-B, HLA-F, HLTF, HMBS, HMGB4, HMGCR, HNF4G, HOMER2, HORMAD1, HOXA10, HOXA11, HOXA13, HOXA2, HOXA3, HOXA5, HOXA6, HOXA7, HOXA9, HOXC4, HOXC5, HOXC6, HP, HPR, HR, HRH1, HROB, HS6ST3, HSD17B1, HSD17B12, HSD3B7, HSPA1L, HSPD1, HSPE1, HSPE1-MOB4, HYDIN, ICA1L, IFI30, IGF1R, IGF2BP1, IHO1, IL12RB1, IL27, ILRUN, IMPDH2, INCA1, INO80E, INPP4B, INTS5, IP6K1, IP6K2, IPO9, IQCH, IQCK, IQCN, IQSEC1, ISL1, ITGAL, ITGAX, ITGB6, ITIH4, ITPKA, ITPR3, JADE2, JAKMIP3, JARID2, JUND, KAT8, KBTBD4, KCNB2, KCNIP4, KCNJ12, KCNK3, KCNMA1, KCTD13, KCTD7, KDM1A, KDM4B, KHDC4, KIAA2012, KIF16B, KIF18A, KIF18B, KIT, KLC1, KLF11, KLF13, KLF16, KLHDC8B, KLHL21, KLHL24, KLHL26, KLHL27, KLHL29, KLHL32, KNTC1, KPNA2, KRTCAP2, KSR2, L1TD1, L3MBTL2, LACTBL1, LAMA2, LAMB2, LAT, LBHD1, LCORL, LCT, LDB2, LEMD2, LEO1, LGR4, LIMD2, LIME1, LIN7C, LINGO2, LMO7, LMOD1, LMX1B, LONRF2, LRFN2, LRMDA, LRP1B, LRP4, LRRC27, LRRC37A2, LRRC43, LRRC55, LRRTM4, LRSAM1, LSM2, LUZP1, LY6G5B, LY6K, LYSMD2, LYZL4, MACF1, MACROD1, MAD1L1, MADD, MAFF, MAGI2, MAML3, MAP2K1, MAP2K2, MAP2K5, MAP3K3, MAP4, MAP6D1, MAPK3, MAPK6, MARK3, MARS2, MAST2, MAST3, MAST4, MAZ, MBNL2, MC4R, MCC, MCL1, MCM6, MDFIC, MECR, MED19, MEF2C, MEF2D, MEGF11, MEI1, METAP1D, METTL15, MEX3A, MFAP3, MFHAS1, MIB2, MINDY2, MINK1, MKLN1, MLIP, MLLT10, MLN, MLX, MLXIP, MON1A, MOV10, MPPED2, MPV17L2, MRE11, MRPL1, MRPL11, MRPL28, MRPL38, MRPS31, MSH5, MSI2, MSL2, MSRA, MST1, MST1R, MTA2, MTA3, MTCH2, MTSS2, MTX1, MUC1, MUSTN1, MVP, MYBPC3, MYH15, MYL4, MYO16, MYO18A, MYO1E, MYPN, N4BP2L2, NALF1, NASP, NBEA, NBEAL1, NCAPG, NCKAP5L, NCKIPSD, NCOA1, NCOR1, NDUFAF1, NDUFS3, NDUFS4, NEGR1, NELFE, NEO1, NFAT5, NFATC2IP, NFE2L1, NFU1, NHSL3, NICN1, NINL, NKAIN2, NLGN1, NLGN2, NMT1, NMU, NOB1, NOP14, NOP58, NOTCH4, NOX4, NPAS1, NPAS3, NPC1, NPIPB8, NPPC, NPR2, NQO1, NR1H3, NRG1, NRXN1, NRXN3, NSFL1C, NSMCE2, NSRP1, NSUN3, NTHL1, NTM, NTNG1, NTRK2, NUCLEOLIN, NUDCD3, NUP160, NUPR1, NUSAP1, OIP5, OLA1, ONECUT1, OPCML, OR4B1, OR5D18, OTUD4, P2RX4, PABPC4, PACS1, PACSIN1, PAFAH1B2, PAPPA, PAQR7, PARD3, PARD3B, PARL, PARP6, PATJ, PAX5, PCCB, PCDH15, PCDH17, PCDH7, PCDH9, PCSK1, PDAP1, PDCL2, PDE10A, PDE1C, PDE3A, PDE3B, PDE4B, PDE4C, PDE4D, PDE8B, PDIA2, PDILT, PDPR, PDS5B, PDZK1IP1, PDZRN4, PELI3, PEPD, PGPEP1, PHACTR1, PHF1, PHF13, PHF23, PHF5A, PIAS4, PID1, PIGF, PIK3C3, PIK3R2, PIK3R3, PINX1, PITPNC1, PKHD1, PKM, PKP4, PLA2G1B, PLA2G6, PLCB3, PLCL1, PLEKHH3, PLXNA4, PMFBP1, PMM1, PNPO, POC1B, POC1B-GALNT4, POC5, POLK, POLR2A, POLR3H, POMC, POU2F3, POU6F2, PPARD, PPARG, PPL, PPM1K, PPP1CB, PPP1R13B, PPP1R14B, PPP1R36, PPP1R3A, PPP1R3B, PPP1R9A, PPP2R2C, PPP2R5C, PPP3CA, PPP4C, PPT2, PRDM4, PRDX5, PREX1, PRKAR2A, PRKD1, PRKG1, PRKN, PROS1, PROX2, PRPF3, PRPF4, PRR13, PRRC2A, PRRT1, PRRT2, PRSS36, PRSS53, PRSS8, PRUNE1, PSCA, PSD4, PSIP1, PSMA1, PSMC3, PSMD9, PTBP2, PTCD1, PTGFR, PTPMT1, PTPN7, PTPRD, PTPRJ, PTPRN2, PTPRU, PTRHD1, PURG, PWP1, PYDC1, PYGB, QARS1, QPCTL, QRICH1, R3HDM1, RAB1B, RAB25, RAB27B, RABEP1, RABEP2, RABGAP1L, RABGEF1, RAC1, RAD52, RAD54L2, RALGPS1, RALYL, RAMAC, RANBP17, RANGAP1, RAPH1, RAPSN, RARB, RASA1, RASA2, RBFOX1, RBM14, RBM14-RBM4, RBM19, RBM4, RBM4B, RBM5, RBM6, RBMS1, RC3H1, RCAN2, RELN, RERE, RETREG3, REV3L, REXO1, RFTN2, RGPD8, RGS17, RGS7BP, RHOA, RHOC, RHOQ, RILPL1, RILPL2, RIT1, RIT2, RMC1, RMI1, RNF103-CHMP3, RNF123, RNF216, RNF5, ROBO2, ROCK2, ROM1, RORA, RP1L1, RPH3A, RPL4, RPRD2, RPS6KL1, RPTOR, RRAS2, RSBN1L, RSRC1, RSRC2, RTEL1, RTF1, RTN4, RTN4RL1, RUNX1, S100PBP, SAMD8, SBDS, SBF2, SBK1, SCG3, SCN2A, SCYL1, SDCCAG8, SDHAF2, SEC16B, SELENOH, SEMA3F, SEMA4A, SEMA4D, SEMA6D, SENP2, SERPING1, SETBP1, SETD1A, SETDB1, SEZ6L2, SF3B1, SGCB, SGCZ, SGF29, SH2B1, SH3GL3, SHBG, SHISA4, SHTN1, SIDT2, SIRT4, SKAP1, SKAP2, SKIC2, SKIDA1, SKOR1, SLC10A7, SLC11A1, SLC17A1, SLC17A2, SLC17A4, SLC22A12, SLC25A12, SLC25A26, SLC25A37, SLC26A6, SLC27A6, SLC2A2, SLC2A4, SLC2A4RG, SLC31A1, SLC35E2B, SLC35F6, SLC37A1, SLC38A9, SLC39A13, SLC39A8, SLC4A1, SLC4A10, SLC60A2, SLC66A3, SLC6A4, SLIT2, SMAD3, SMARCC1, SMG6, SMIM22, SNAPC3, SNAPC5, SNF8, SNRNP35, SNRPC, SNU13, SNX19, SNX32, SOCS5, SOX5, SOX7, SPDEF, SPHKAP, SPI1, SPNS1, SPOCK1, SPTBN2, SRCAP, SRD5A3, SRGAP3, SRR, SSBP2, SSBP3, SSH2, SSR2, ST3GAL2, STAT6, STAU1, STIP1, STK24, STK32C, STK33, STOML1, STPG4, STRADA, STX19, STX1B, STX4, SULF2, SULT1A1, SULT1A2, SYNGAP1, SYT14, TACO1, TAFA2, TAL1, TAOK2, TARS2, TBC1D10B, TBC1D24, TBC1D4, TBX6, TCAIM, TCERG1L, TCF7L2, TCTA, TEAD3, TEF, TEKTIP1, TENM2, TERF2, TET1, TEX10, TEX29, TEX46, TFAP2B, TGFBRAP1, THAP3, THBS3, THSD7B, TIMM17A, TIMP4, TIPARP, TIPIN, TLCD3B, TLN1, TLX3, TMEM151A, TMEM161B, TMEM163, TMEM165, TMEM18, TMEM184B, TMEM216, TMEM219, TMEM248, TMEM59L, TMEM60, TMEM69, TMEM8B, TMOD2, TMOD3, TMT1B, TMUB2, TMX2, TNFAIP8, TNFRSF14, TNFSF12, TNFSF12-TNFSF13, TNIK, TNKS, TNNI3K, TNRC6A, TNRC6B, TNXB, TOB2, TOMM40, TOP2B, TOX3, TPR, TRAF3, TRAF3IP2, TRAIP, TRHR, TRIM31, TRIM38, TRIM47, TRIM49, TRIM49D1, TRIM65, TRIM66, TRIM72, TRIM73, TRIOBP, TRIP12, TRMT61A, TRPS1, TRPT1, TSBP1, TSC2, TSHZ2, TSKU, TSLIG2, TSNARE1, TSPAN9, TSR1, TTC12, TTC17, TTC19, TTC7A, TTLL6, TUBG2, TUFM, TULP1, TUT1, TXNL4B, UBA7, UBAP2, UBE2R2, UBE2W, UBE2Z, UBN1, UBQLN4, UBR2, UBTF, UBXN4, UBXN7, UNC13D, UNC5C, UNC79, UNK, UQCC3, USP4, VAC14, VAX1, VEGFB, VIL1, VKORC1, VPS11, VPS33A, VWA7, VWCE, WBP2, WDR12, WDR46, WHR1, WNK1, WWP1, WWP2, XKR6, XRCC3, XRCC6, YARS1, YBX2, YLPM1, YPEL3, YWHAB, ZBED8L, ZBTB12, ZBTB20, ZBTB22, ZBTB34, ZBTB37, ZBTB4, ZBTB46, ZBTB48, ZBTB7A, ZC3H4, ZC3H7B, ZC3H8, ZCCHC7, ZCCHC8, ZDHHC24, ZDHHC5, ZFHX3, ZFPM2, ZFYVE21, ZGPAT, ZKSCAN4, ZKSCAN5, ZMIZ1, ZMIZ2, ZNF101, ZNF280D, ZNF322, ZNF35, ZNF354C, ZNF521, ZNF536, ZNF580, ZNF629, ZNF646, ZNF654, ZNF655, ZNF664, ZNF668, ZNF689, ZNF747, ZNF768, ZNF771, ZNF784, ZNF785, ZNF789, ZNF865, ZSCAN22, ZSCAN31, ZSWIM7, ZWILCH, ZZEF1

Column: 41598_2025_19697_MOESM3_ESM.xlsx-Supplementary_Table_S17-Unnamed_9
Genes (1283): A1BG, AAGAB, AAK1, AARS1, ABCD2, ABCE1, ABHD12, ABHD15, ABHD17C, ABT1, ABTB3, ACMSD, ACO2, ACOXL, ACP2, ADAM10, ADAMTS14, ADAMTS2, ADAMTS4, ADAMTSL3, ADAMTSL4, ADARB1, ADCY3, ADCY5, ADCY9, ADGRA1, ADGRB2, ADGRB3, ADK, ADPGK, AGAP1, AGBL2, AGBL4, AGER, AGPAT1, AHRR, AIF1, AK5, AKT3, ALDOA, ALKBH3, AMBRA1, AMDHD2, AMIGO3, AMPD3, AMT, ANAPC10, ANGPTL2, ANK3, ANKDD1B, ANKK1, ANKRD13B, ANKRD28, ANKRD29, ANKRD31, ANKRD44, ANKRD49, ANKS1A, ANKS1B, ANKZF1, ANTXR1, ANTXR2, AP3B1, APEH, API5, APOBR, APOC1, APOE, AREL1, ARFGEF2, ARFRP1, ARHGAP1, ARHGAP15, ARHGEF2, ARHGEF26, ARIH2, ARL13B, ARL17A, ARL8A, ARNT, ARNT2, ARPC1A, ARPC1B, ARPP21, ARSB, ASB16, ASIC2, ASPHD1, ATF6B, ATG13, ATP2A1, ATP5MC1, ATP5MF, ATP5MF-PTCD1, ATP6V1E2, ATXN2L, ATXN7L3, AUTS2, AVL9, AXIN1, B3GNT4, BAD, BAG5, BAG6, BAIAP2, BAK1, BANK1, BARHL2, BBS1, BBS4, BBX, BCDIN3D, BCKDK, BCL11B, BCL2L2-PABPN1, BCL7A, BCL7C, BDNF, BLK, BLTP3A, BMAL1, BMP8A, BMPR1B, BNC2, BNIPL, BORCS7, BPTF, BRD3, BRINP2, BRINP3, BSN, BTBD7, BTN2A1, BTN2A2, BUD31, C12orf42, C15orf40, C15orf61, C17orf107, C17orf58, C1QTNF4, C1orf146, C2, C2CD2L, C3orf38, C3orf62, C4B, C6orf47, CA9, CACNA1C, CACNA1D, CACNG2, CACYBP, CADM1, CADM2, CADPS, CADPS2, CALB2, CALCB, CALN1, CAMKK2, CAMKMT, CAMKV, CAMTA1, CAMTA2, CARF, CAST, CASTOR2, CATSPERZ, CCDC134, CCDC17, CCDC171, CCDC34, CCDC39, CCDC47, CCDC87, CCDC92, CCNE1, CCNH, CCNT2, CCS, CD19, CD79B, CDC14B, CDC26, CDC27, CDC42SE1, CDH13, CDH15, CDH22, CDH7, CDHR4, CDK11B, CDKAL1, CEBPG, CELF1, CELSR3, CENPA, CENPM, CENPO, CENPW, CEP112, CEP192, CERS2, CERT1, CFAP119, CFAP251, CFB, CFL1, CGGBP1, CHADL, CHMP3, CHP1, CHRM4, CHRNB1, CHRNE, CHST10, CHST11, CIP2A, CKAP5, CKB, CLDN11, CLEC18A, CLIC1, CLIP1, CLN3, CLOCK, CLVS1, CMIP, CNIH2, CNOT6L, COA8, COASY, COBLL1, COL1A2, COMP, COPZ2, CORO1A, CORO6, CPD, CPNE3, CPNE4, CPNE7, CPSF4, CPSF7, CREB3, CREB3L1, CREBZF, CRIM1, CRIPT, CRTAC1, CRTC1, CSDC2, CSE1L, CSKMT, CSMD1, CSMD2, CSNK1G2, CSPG5, CTBP2, CTDSP1, CTF1, CTNNA2, CTNNB1, CTNND1, CTSK, CTSS, CTSW, CUTA, CWH43, CXXC5, CYP20A1, CYP21A2, CYP27A1, CYP2R1, DAB2IP, DAG1, DAGLB, DAXX, DCAF1, DCAF16, DCAF7, DCAKD, DCC, DCLK1, DCUN1D4, DDB2, DDX19A, DDX19B, DDX27, DDX42, DENND2B, DESI1, DGKG, DGKI, DGKZ, DHFR2, DHODH, DHRS11, DHX30, DHX35, DHX36, DIABLO, DIS3L, DLG1, DLG2, DLG4, DLST, DMXL2, DNAH10, DNAI1, DNAJB2, DNAJC1, DNAJC11, DNAJC27, DNAJC4, DNER, DNM1, DNM2, DNMT3A, DOC2A, DOCK1, DPH1, DPP3, DPY19L3, DPYD, DPYSL4, DRD2, DUSP6, DVL2, DXO, DYNC1I2, DZIP3, EDEM3, EEF1AKMT2, EEF1G, EEF2, EFCAB5, EFEMP2, EFNA1, EFNA3, EFNA5, EFR3B, EGFL8, EHMT2, EIF3C, EIF4G1, EIF5A2, ELAVL4, ELP5, EML3, ENO4, ENSA, ENTPD6, EP300, EPB41, EPHA3, EPHA4, ERBB3, ERBB4, ERI1, ERP44, ESRRA, ETV5, EVI5, EVX1, EXD3, EXT1, F2, FAIM2, FAM114A2, FAM131A, FAM13A, FARP1, FBF1, FBLN7, FBN2, FBRS, FBXL17, FBXL19, FBXO36, FBXW4, FCSK, FERMT3, FEZ2, FGF11, FHIP2B, FHIT, FIBCD1, FIBP, FILIP1L, FIMP1, FKBP2, FKBP5, FKBPL, FNBP4, FOSL1, FOXN3, FOXO1, FOXO3, FOXP1, FPGT-TNNI3K, FREM1, FSTL5, FTO, FUS, FXR2, FZR1, GABPB2, GALC, GALK1, GALNT10, GALNT13, GALNT16, GALNT2, GALNT4, GALNTL6, GATA4, GBA2, GBE1, GCNT4, GDPD3, GFI1, GFPT1, GGNBP2, GH2, GINS1, GIP, GIPC2, GIPR, GIT1, GLIS3, GMEB2, GMPPB, GNAI3, GNAT1, GNAT2, GOLPH3L, GOSR1, GP1BA, GPBP1L1, GPR137, GPR61, GPR65, GPR75-ASB3, GPRC5B, GPX1, GRAMD2A, GRB14, GRIA1, GRID1, GRID2IP, GRIN3A, GRK4, GSTM2, GTF2I, GTF2IRD2, GTF3A, GYG1, H1-2, H2AC6, H2BC11, H2BC12, H2BC5, H3-3B, H4C3, H4C8, HAAO, HABP4, HACD2, HARBI1, HBEGF, HCAR1, HCAR2, HCN4, HCRTR2, HDAC5, HELZ2, HFE, HIC1, HIGD2B, HIP1, HIVEP1, HIVEP2, HIVEP3, HLA-A, HLA-B, HLA-F, HLTF, HMBS, HMGB4, HMGCR, HNF4G, HOMER2, HORMAD1, HOXA10, HOXA11, HOXA13, HOXA2, HOXA3, HOXA5, HOXA6, HOXA7, HOXA9, HOXC4, HOXC5, HOXC6, HP, HPR, HR, HRH1, HROB, HS6ST3, HSD17B1, HSD17B12, HSD3B7, HSPA1L, HSPD1, HSPE1, HSPE1-MOB4, HYDIN, ICA1L, IFI30, IGF1R, IGF2BP1, IHO1, IL12RB1, IL27, ILRUN, IMPDH2, INCA1, INO80E, INPP4B, INTS5, IP6K1, IP6K2, IPO9, IQCH, IQCK, IQCN, IQSEC1, ISL1, ITGAL, ITGAX, ITGB6, ITIH4, ITPKA, ITPR3, JADE2, JAKMIP3, JARID2, JUND, KAT8, KBTBD4, KCNB2, KCNIP4, KCNJ12, KCNK3, KCNMA1, KCTD13, KCTD7, KDM1A, KDM4B, KHDC4, KIF16B, KIF18A, KIF18B, KIT, KLC1, KLF11, KLF13, KLF16, KLHDC8B, KLHL21, KLHL24, KLHL26, KLHL27, KLHL29, KLHL32, KNTC1, KPNA2, KRTCAP2, KSR2, L1TD1, L3MBTL2, LACTBL1, LAMA2, LAMB2, LAT, LCORL, LCT, LDB2, LEMD2, LEO1, LGR4, LIMD2, LIME1, LIN7C, LINGO2, LMO7, LMOD1, LMX1B, LONRF2, LRFN2, LRMDA, LRP1B, LRP4, LRRC27, LRRC37A2, LRRC43, LRRC55, LRRTM4, LRSAM1, LSM2, LUZP1, LY6G5B, LY6K, LYSMD2, LYZL4, MACF1, MACROD1, MAD1L1, MADD, MAFF, MAGI2, MAML3, MAP2K1, MAP2K2, MAP2K5, MAP3K3, MAP4, MAP6D1, MAPK3, MAPK6, MARK3, MARS2, MAST2, MAST3, MAST4, MAZ, MBNL2, MC4R, MCC, MCL1, MCM6, MDFIC, MECR, MED19, MEF2C, MEF2D, MEGF11, MEI1, METAP1D, METTL15, MEX3A, MFAP3, MFHAS1, MIB2, MINDY2, MINK1, MKLN1, MLIP, MLLT10, MLN, MLX, MLXIP, MON1A, MOV10, MPPED2, MPV17L2, MRE11, MRM1, MRPL1, MRPL11, MRPL28, MRPL38, MRPS31, MSH5, MSI2, MSL2, MSRA, MST1, MST1R, MTA2, MTA3, MTCH2, MTSS2, MTX1, MUC1, MUSTN1, MVP, MYBPC3, MYH15, MYL4, MYO16, MYO18A, MYO19, MYO1E, MYPN, N4BP2L2, NALF1, NASP, NATD1, NBEA, NBEAL1, NCAPG, NCKAP5L, NCKIPSD, NCOA1, NCOR1, NDUFAF1, NDUFS3, NDUFS4, NEGR1, NELFE, NEO1, NFAT5, NFATC2IP, NFE2L1, NFU1, NHSL3, NICN1, NINL, NKAIN2, NLGN1, NLGN2, NMT1, NMU, NOB1, NOL12, NOP14, NOP58, NOTCH4, NOX4, NPAS1, NPAS3, NPC1, NPIPB8, NPPC, NPR2, NQO1, NR1H3, NRG1, NRXN1, NRXN3, NSFL1C, NSMCE2, NSRP1, NSUN3, NTHL1, NTM, NTNG1, NTRK2, NUCLEOLIN, NUDCD3, NUDT18, NUP160, NUPR1, NUSAP1, OIP5, OLA1, ONECUT1, OPCML, OR4B1, OR5D18, ORAI1, OTUD4, P2RX4, PABPC4, PACS1, PACSIN1, PAFAH1B2, PAGR1, PAPPA, PAQR7, PARD3, PARD3B, PARL, PARP6, PATJ, PAX5, PCCB, PCDH15, PCDH17, PCDH7, PCDH9, PCSK1, PDAP1, PDCL2, PDE10A, PDE1C, PDE3A, PDE3B, PDE4B, PDE4C, PDE4D, PDE8B, PDIA2, PDILT, PDPR, PDS5B, PDZK1IP1, PDZRN4, PELI3, PEPD, PGPEP1, PHACTR1, PHF1, PHF13, PHF23, PHF5A, PIAS4, PID1, PIGF, PIGW, PIK3C3, PIK3R2, PIK3R3, PINX1, PITPNC1, PKHD1, PKM, PKP4, PLA2G1B, PLA2G6, PLCB3, PLCL1, PLEKHH3, PLXNA4, PMFBP1, PMM1, PNPO, POC1B, POC1B-GALNT4, POC5, POLK, POLR2A, POLR3H, POM121C, POMC, POU2F3, POU6F2, PPARD, PPARG, PPL, PPM1K, PPP1CB, PPP1R13B, PPP1R14B, PPP1R36, PPP1R3A, PPP1R3B, PPP1R9A, PPP2R2C, PPP2R5C, PPP3CA, PPP4C, PPT2, PRDM4, PRDX5, PREX1, PRKAR2A, PRKD1, PRKG1, PRKN, PROS1, PROX2, PRPF3, PRPF4, PRR13, PRRC2A, PRRT1, PRRT2, PRSS36, PRSS53, PRSS8, PRUNE1, PSCA, PSD4, PSIP1, PSMA1, PSMC3, PSMD9, PTBP2, PTCD1, PTGFR, PTPMT1, PTPN7, PTPRD, PTPRJ, PTPRN2, PTPRU, PTRHD1, PURG, PWP1, PYDC1, PYGB, QPCTL, QRICH1, R3HDM1, RAB1B, RAB25, RAB27B, RABEP1, RABEP2, RABGAP1L, RABGEF1, RAC1, RAD52, RAD54L2, RALGPS1, RALYL, RAMAC, RANBP17, RANGAP1, RAPH1, RAPSN, RARB, RASA1, RASA2, RBFOX1, RBM14, RBM14-RBM4, RBM19, RBM4, RBM4B, RBM5, RBM6, RBMS1, RC3H1, RCAN2, RCC1L, RELN, RERE, RETREG3, REV3L, REXO1, RFLNA, RFTN2, RGPD8, RGS17, RGS7BP, RHOA, RHOC, RHOQ, RILPL1, RILPL2, RIT1, RIT2, RMC1, RMI1, RNF103-CHMP3, RNF123, RNF216, RNF5, ROBO2, ROCK2, ROM1, RORA, RP1L1, RPH3A, RPL4, RPRD2, RPS6KL1, RPTOR, RRAS2, RSBN1L, RSRC1, RSRC2, RTEL1, RTF1, RTN4, RTN4RL1, RUNX1, S100PBP, SAMD8, SBDS, SBF2, SBK1, SCG3, SCN2A, SCYL1, SDCCAG8, SDHAF2, SEC16B, SELENOH, SEMA3F, SEMA4A, SEMA4D, SEMA6D, SENP2, SERPING1, SETBP1, SETD1A, SETDB1, SEZ6L2, SF3B1, SGCB, SGCZ, SGF29, SH2B1, SH3GL3, SHBG, SHISA4, SHTN1, SIDT2, SIRT4, SKAP1, SKAP2, SKIC2, SKIDA1, SKOR1, SLC10A7, SLC11A1, SLC17A1, SLC17A2, SLC17A4, SLC22A12, SLC25A12, SLC25A26, SLC25A37, SLC26A6, SLC27A6, SLC2A2, SLC2A4, SLC2A4RG, SLC31A1, SLC35E2B, SLC35F6, SLC37A1, SLC38A9, SLC39A13, SLC39A8, SLC4A1, SLC4A10, SLC60A2, SLC66A3, SLC6A4, SLIT2, SMAD3, SMARCC1, SMG6, SMIM22, SNAPC3, SNAPC5, SNF8, SNRNP35, SNRPC, SNU13, SNX19, SNX32, SOCS5, SOX5, SOX7, SPDEF, SPHKAP, SPI1, SPNS1, SPOCK1, SPTBN2, SRCAP, SRD5A3, SRGAP3, SRR, SSBP2, SSBP3, SSH2, SSR2, ST3GAL2, STAT6, STAU1, STIP1, STK24, STK32C, STK33, STOML1, STPG4, STRADA, STX19, STX1B, STX4, SULF2, SULT1A1, SULT1A2, SYNGAP1, SYT14, TACO1, TAFA2, TAL1, TAOK2, TARS2, TBC1D10B, TBC1D24, TBC1D4, TBX6, TCAIM, TCERG1L, TCF7L2, TCTA, TEAD3, TEF, TEKTIP1, TENM2, TERF2, TET1, TEX10, TEX29, TEX46, TFAP2B, TGFBRAP1, THAP3, THBS3, THSD7B, TIMM17A, TIMP4, TIPARP, TIPIN, TLCD3B, TLN1, TLX3, TMEM151A, TMEM161B, TMEM163, TMEM165, TMEM18, TMEM184B, TMEM216, TMEM219, TMEM248, TMEM59L, TMEM60, TMEM69, TMEM8B, TMOD2, TMOD3, TMT1B, TMUB2, TMX2, TNFAIP8, TNFRSF14, TNFSF12, TNFSF12-TNFSF13, TNIK, TNKS, TNNI3K, TNRC6A, TNRC6B, TNXB, TOB2, TOMM40, TOP2B, TOX3, TPR, TRAF3, TRAF3IP2, TRAIP, TRHR, TRIM31, TRIM38, TRIM47, TRIM49, TRIM49D1, TRIM65, TRIM66, TRIM72, TRIM73, TRIOBP, TRIP12, TRMT61A, TRPS1, TRPT1, TSBP1, TSC2, TSHZ2, TSKU, TSLIG2, TSNARE1, TSPAN9, TSR1, TTC12, TTC17, TTC19, TTC7A, TTLL6, TUBG2, TUFM, TULP1, TUT1, TXNL4B, UBA7, UBAP2, UBE2R2, UBE2W, UBE2Z, UBN1, UBQLN4, UBR2, UBTF, UBXN4, UBXN7, UNC13D, UNC5C, UNC79, UNK, UQCC3, USP4, VAC14, VAX1, VEGFB, VIL1, VKORC1, VPS11, VPS33A, VWA7, VWCE, WBP2, WDR12, WDR46, WHR1, WNK1, WWP1, WWP2, XKR6, XRCC3, XRCC6, YARS1, YBX2, YLPM1, YPEL3, YWHAB, ZBED8L, ZBTB12, ZBTB20, ZBTB22, ZBTB34, ZBTB37, ZBTB4, ZBTB46, ZBTB48, ZBTB7A, ZC3H4, ZC3H7B, ZC3H8, ZCCHC7, ZCCHC8, ZDHHC24, ZDHHC5, ZFHX3, ZFPM2, ZFYVE21, ZGPAT, ZKSCAN4, ZKSCAN5, ZMIZ1, ZMIZ2, ZNF101, ZNF280D, ZNF322, ZNF35, ZNF354C, ZNF521, ZNF536, ZNF580, ZNF629, ZNF646, ZNF654, ZNF655, ZNF664, ZNF668, ZNF689, ZNF747, ZNF768, ZNF771, ZNF784, ZNF785, ZNF789, ZNF865, ZNHIT3, ZSCAN22, ZSCAN31, ZSWIM7, ZWILCH, ZZEF1
